Paper: PMC7044113
Source: Rummagene, which extracts columns of genes from supplementary tables. Genes are given as human symbols even where the study used another organism, and not in the table's order.

Column: 41374_2019_Article_326.nxml--mRNA_probe
Caption: RNA was isolated using the RNeasy Mini Kit (Qiagen, Venlo, Netherlands; 74**1**)  Primer sequences utilized for qRT-PCR in mRNA studiesTotal TBX3TBX3iso1TBX3iso2GAPDHCOX1HAS2IL1RNOPNVEGFR2
Genes (6): GAPDH, HAS2, IL1RN, KDR, MT-CO1, SPP1
